Paper: PMC4441328
Gene lists read by software from the paper's tables and supplementary files (Rummagene). Names were converted to human gene symbols, whatever the organism studied; row order is not kept.

Column: v1.xml-Table_1-Genes
Genes (8): APC CDH1 CTNNB1 THBS1 MGMT ESR1 PYCARD TIMP3
